Source: Rummagene, which extracts columns of genes from supplementary tables. Genes are given as human symbols even where the study used another organism, and not in the table's order.

Genes (92): ADA, ADGRG1, ANGPT1, ANGPT2, ARG1, CA9, CASP8, CCL13, CCL17, CCL19, CCL2, CCL20, CCL23, CCL3, CCL4, CCL7, CCL8, CD244, CD27, CD274, CD28, CD4, CD40, CD40LG, CD5, CD70, CD83, CD8A, CRTAM, CSF1, CX3CL1, CXCL1, CXCL10, CXCL11, CXCL12, CXCL13, CXCL5, CXCL8, CXCL9, DCN, EBI3, EGF, FASLG, FGF2, GZMA, GZMB, GZMH, HGF, HMOX1, ICOSLG, IFNB1, IFNG, IL10, IL12A, IL12RB1, IL13, IL18, IL1A, IL2, IL21, IL33, IL4, IL5, IL6, IL7, KDR, KLRD1, LAMP3, LGALS1, LGALS9, MICA, MMP12, MMP7, NCR1, NOS3, PDCD1, PDCD1LG2, PDGFB, PGF, PTN, TEK, TGFB1, TNF, TNFRSF12A, TNFRSF21, TNFRSF4, TNFRSF9, TNFSF10, TNFSF12, TNFSF14, VEGFA, VEGFC
Column: 41598_2021_86612_MOESM16_ESM.xlsx-supplementary_table_3-protein
Caption: by genes differentially expressed during the stimulation of gsTcells (Suppl. Fig. 4A, Suppl. Table **3**)  Supplementary Table 3

Genes (129): ATF2, ATF3, BATF, BCL11A, BCL3, BCL6, BCLAF1, BCOR, BHLHE40, BRCA1, BRD2, BRD3, BRD4, CBFA2T3, CBFB, CDK9, CEBPA, CEBPB, CHD1, CHD2, CREBBP, CTCF, E2F4, EBF1, EGR1, ELF1, ELK1, EP300, ERG, ETS1, EZH2, FLI1, FOS, FOXM1, GABPA, GATA1, GATA3, HDAC1, HDAC6, HMGN1, IKZF1, INO80, IRF1, IRF3, IRF4, IRF5, JUND, KAT5, KAT8, MAX, MAZ, MBD4, MED1, MEF2A, MEF2C, MEIS1, MTA3, MXI1, MYC, NELFA, NFATC1, NFATC2, NFE2, NFIC, NFKB1, NFKB2, NFYA, NFYB, NIPBL, NOTCH1, NR1H2, NR2C2, NR3C1, NRF1, PAX5, PBX3, PML, POLR2A, POLR3A, POU2F2, PPARG, RAD21, RBPJ, RCOR1, REL, RELA, RELB, REST, RFX5, RUNX1, RUNX1T1, RUNX3, RXRA, SIN3A, SIX5, SMAD1, SMARCA4, SMC1A, SMC3, SP1, SPI1, SPIB, SRCAP, SRF, STAT1, STAT3, STAT4, STAT5A, STAT5B, TAF1, TAL1, TAT, TBL1XR1, TBP, TBX21, TCF12, TCF3, TCF4, TCF7L2, TP53, USF1, USF2, VDR, WRNIP1, YY1, ZBTB33, ZEB1, ZNF143, ZZZ3
Column: 41598_2021_86612_MOESM22_ESM.xlsx-supplementary_table_9-Label
Caption: trait Locus Intersection (RELI) in conjunction with the provided database of ChIP-seq data for 38**9**  Supplementary Table 9

Genes (128): ATF2, ATF3, BATF, BCL11A, BCL3, BCL6, BCLAF1, BCOR, BHLHE40, BRCA1, BRD3, BRD4, CBFA2T3, CBFB, CDK9, CEBPA, CEBPB, CHD1, CHD2, CREBBP, CTCF, E2F4, EBF1, EGR1, ELF1, ELK1, EP300, ERG, ETS1, EZH2, FLI1, FOS, FOXM1, GABPA, GATA1, GATA3, HDAC1, HDAC6, HMGN1, IKZF1, INO80, IRF1, IRF3, IRF4, IRF5, JUND, KAT5, KAT8, MAX, MAZ, MBD4, MED1, MEF2A, MEF2C, MEIS1, MTA3, MXI1, MYC, NELFA, NFATC1, NFATC2, NFE2, NFIC, NFKB1, NFKB2, NFYA, NFYB, NIPBL, NOTCH1, NR1H2, NR2C2, NR3C1, NRF1, PAX5, PBX3, PML, POLR2A, POLR3A, POU2F2, PPARG, RAD21, RBPJ, RCOR1, REL, RELA, RELB, REST, RFX5, RUNX1, RUNX1T1, RUNX3, RXRA, SIN3A, SIX5, SMAD1, SMARCA4, SMC1A, SMC3, SP1, SPI1, SPIB, SRCAP, SRF, STAT1, STAT3, STAT4, STAT5A, STAT5B, TAF1, TAL1, TAT, TBL1XR1, TBP, TBX21, TCF12, TCF3, TCF4, TCF7L2, TP53, USF1, USF2, VDR, WRNIP1, YY1, ZBTB33, ZEB1, ZNF143, ZZZ3
Column: 41598_2021_86612_MOESM22_ESM.xlsx-supplementary_table_9-HumanGene
Caption: trait Locus Intersection (RELI) in conjunction with the provided database of ChIP-seq data for 38**9**  Supplementary Table 9

Genes (2139): AARSD1, ABCA10, ABCA3, ABCA7, ABCB6, ABCC5, ABCD1, ABCD2, ABCE1, ABCF2, ABHD10, ABHD17A, ABHD6, ABL2, ABR, ABTB1, ACACB, ACADSB, ACAP1, ACAP2, ACBD6, ACHE, ACOD1, ACP6, ACSF2, ACSL4, ACSS2, ACTN2, ACTR3C, ACVR1B, ADAM17, ADAM22, ADAMTSL5, ADCY4, ADCY7, ADHFE1, ADO, ADSS2, AEBP2, AFAP1, AFDN, AFG2B, AFTPH, AGAP2, AGER, AGFG1, AGK, AGO2, AGPAT5, AGTRAP, AHI1, AHR, AHSA1, AIM2, AIMP2, AIRIM, AK2, AK6, AKAP11, AKAP7, AKNA, AKR7A3, AKTIP, ALCAM, ALDH6A1, ALG2, ALG3, ALKBH1, ALKBH2, ALPK1, ALPK3, ALS2CL, AMD1, AMDHD2, AMIGO2, AMMECR1L, AMN, AMN1, AMPD3, AMT, ANGPTL4, ANK1, ANKDD1A, ANKRD13A, ANKRD13D, ANKRD23, ANKRD26, ANKRD37, ANKRD39, ANKRD42, ANKZF1, ANLN, ANO8, ANXA2R, AP3S2, APAF1, APBB1, APBB3, APOL3, AQP2, ARB2A, ARC, ARFGAP3, ARHGAP19, ARHGAP20, ARHGAP21, ARHGAP27, ARHGAP31, ARHGAP33, ARHGAP42, ARHGAP45, ARHGAP9, ARHGEF11, ARHGEF2, ARHGEF3, ARHGEF40, ARID3A, ARID3C, ARK2C, ARL13B, ARL15, ARL4C, ARL5B, ARL8B, ARMC2, ARMC9, ARMH2, ARRB1, ARRDC5, ASB2, ASB8, ASPHD1, ASPRV1, ASTL, ASTN2, ATAD2, ATAD3A, ATAD5, ATF3, ATF7-NPFF, ATG16L2, ATG2A, ATG4C, ATM, ATOSA, ATP13A3, ATP1B3, ATP2A1, ATP2A3, ATP5MC1, ATP6V0E2, ATP8B3, ATP9A, ATXN7L1, AZIN2, B3GALT4, B3GALT6, B3GNT4, B3GNT5, B4GALT2, B4GAT1, BACH1, BACH2, BAG1, BAIAP2, BATF, BATF3, BBLN, BBS2, BBS4, BBS9, BCAS3, BCCIP, BCKDHB, BCL11B, BCL2A1, BCL2L1, BCL7A, BEND3, BHLHA15, BICDL1, BICRA, BIN2, BIRC3, BLTP1, BLTP3B, BMI1, BMPR1A, BMS1, BOD1, BOK, BPNT2, BRIX1, BSPRY, BTBD19, BTG2, BTN3A1, BTN3A3, BUB1, BUB1B, BYSL, BZW1, BZW2, C10orf67, C11orf21, C11orf96, C12orf43, C14orf93, C16orf54, C16orf86, C17orf58, C1QBP, C1QL3, C1QTNF3, C1R, C1RL, C1orf198, C1orf216, C20orf203, C20orf96, C21orf58, C2CD2, C2CD4A, C2CD4C, C2orf42, C2orf92, C3orf18, C3orf52, C4orf33, C4orf50, C5, C5orf52, C6orf163, C8orf33, C9orf72, CABLES2, CABP4, CABP7, CACNA1I, CAGE1, CALCB, CALHM2, CAMK2G, CAMK2N2, CAMSAP2, CAPN12, CAPN14, CAPN3, CAPS2, CARF, CASP1, CASP6, CASS4, CATSPER1, CBARP, CBFA2T2, CBFB, CBLB, CBX4, CC2D1A, CCDC136, CCDC14, CCDC146, CCDC180, CCDC191, CCDC197, CCDC30, CCDC71L, CCDC86, CCDC88C, CCDC89, CCER2, CCHCR1, CCIN, CCL1, CCL20, CCL28, CCM2, CCNB2, CCND1, CCND3, CCNJ, CCNYL1, CCSAP, CCT2, CCT3, CCT4, CCT5, CCT6A, CD109, CD160, CD200, CD274, CD300A, CD40LG, CD44, CD72, CD79B, CD82, CD83, CDC14A, CDC25B, CDC42BPG, CDC42EP3, CDC7, CDIN1, CDK5RAP2, CDK6, CDKL2, CDKL4, CDKN1C, CDKN2B, CDKN2C, CEACAM21, CEBPZ, CELSR2, CEMIP2, CENPC, CENPV, CEP250, CEP44, CFAP210, CFAP44, CFTR, CGA, CHAC2, CHAF1A, CHCHD4, CHD1, CHD4, CHI3L2, CHMP4B, CHRM4, CHRNA6, CHST1, CHST12, CHST3, CHST7, CHSY1, CIAO2B, CIART, CIDEB, CIITA, CIMAP2, CIT, CKS2, CLCF1, CLCN6, CLEC18A, CLIC4, CLP1, CLUH, CLYBL, CMTM2, CNIH1, CNN2, CNNM2, CNPY4, COA4, COA6, COA7, COG4, COL1A2, COLQ, COPRS, CORO1C, CORO2A, CORO7, CPD, CPXM1, CRACR2A, CRADD, CRAT, CREB3, CREB3L4, CREBRF, CREM, CRIP1, CRLS1, CROCC, CROT, CRTAM, CRTC1, CRY1, CRYBB3, CRYBG1, CSF1, CSF2, CSF3, CSK, CSKMT, CSNK2A2, CST6, CSTF1, CSTPP1, CTAGE6, CTDSP2, CTDSPL, CTHRC1, CTNNA1, CTNNAL1, CTNNBIP1, CTNND1, CTPS1, CTRC, CTRL, CTSK, CTTN, CTU1, CTU2, CUBN, CUL9, CX3CR1, CXADR, CXCL10, CXCL16, CXCL8, CXCR1, CXCR5, CXXC5, CXorf65, CYB5D1, CYB5R5, CYCS, CYFIP2, CYP7B1, CYTH1, DACT3, DCAF13, DCAF4, DCHS1, DCK, DCTPP1, DCUN1D3, DCUN1D5, DDX10, DDX20, DDX21, DDX28, DDX31, DDX55, DEDD2, DENND1C, DENND6A, DGKA, DGKI, DGLUCY, DHODH, DHRS1, DHRS13, DHX33, DIMT1, DIP2A, DIPK1A, DIS3L, DIS3L2, DISC1, DIXDC1, DKC1, DNAAF9, DNAH1, DNAI2, DNAJA2, DNAJA3, DNAJB5, DNAJB9, DNAJC2, DNAJC25, DNASE1, DNASE1L1, DNHD1, DNLZ, DNMT3A, DNMT3B, DNTTIP2, DOLK, DOP1A, DOP1B, DOT1L, DPH2, DRC2, DRC5, DRC9, DRGX, DSN1, DSTYK, DTD2, DUSP1, DUSP10, DUSP18, DUSP4, DUSP5, DYNLT3, DYNLT4, DYRK3, E2F1, E2F2, E2F6, EAF2, EBNA1BP2, ECE2, ECHDC2, ECT2, EDARADD, EDN1, EED, EEF1E1, EEF2K, EEPD1, EFCAB7, EFEMP2, EFNB1, EGR1, EGR2, EGR3, EGR4, EHBP1, EHD3, EHD4, EHMT2, EID1, EIF1AD, EIF1AX, EIF1B, EIF2S1, EIF3B, EIF3I, EIF3J, EIF4A3, EIF4E, EIF4ENIF1, EIF5A, EIF5B, EIF6, ELF3, ELFN1, ELL2, ELMOD1, ELOC, ELOVL7, ELP4, EMC1, EMC6, EMG1, EMP1, ENC1, ENOX2, ENTPD2, ENTPD7, EPHX3, ERFL, ERMAP, ERMN, ERP27, ERRFI1, ESF1, ESR2, ETF1, ETNK2, ETS2, EVI2A, EVI2B, EVI5, EVI5L, EXOSC2, EXOSC3, EXOSC6, F3, F5, FAABTP, FABP5, FADD, FADS1, FAM107B, FAM111A, FAM117A, FAM131A, FAM131C, FAM13A, FAM168A, FAM184A, FAM228B, FAM229A, FAM241A, FAM3C, FAM43A, FAM53C, FAM76A, FAM78A, FAM89A, FAM8A1, FAM91A1, FAM9B, FANCG, FARS2, FARSA, FARSB, FASLG, FASTKD2, FASTKD4, FBL, FBLN7, FBXL17, FBXO30, FBXO44, FBXW11, FCGR3A, FCGR3B, FCHSD1, FCRL6, FDXACB1, FDXR, FEM1A, FERMT2, FGD3, FGF2, FGFBP3, FJX1, FKBP4, FLAD1, FLOT2, FLT1, FLT3LG, FLYWCH1, FMNL3, FMOD, FNBP1L, FNDC3A, FNIP2, FOS, FOSB, FOSL2, FOXA1, FOXB1, FOXP1, FRAT2, FRMD3, FRY, FTSJ3, FUNDC2, FUZ, FYB1, FYN, FZD7, GABBR1, GABPB1, GADD45A, GADD45B, GADD45G, GALNT2, GALNT3, GALT, GAN, GAR1, GARIN1A, GARIN3, GARS1, GART, GAS2L1, GCLM, GCNA, GCNT1, GCSH, GDPD1, GDPD3, GDPD5, GEM, GEMIN4, GEMIN5, GEMIN6, GFOD2, GFRA3, GGCT, GJB2, GJB6, GJC1, GK, GLDC, GLI4, GLIS3, GLRX3, GLS, GLUD1, GLUD2, GML, GNA13, GNAI1, GNB5, GNG12, GNG4, GNG5, GNG5B, GNL2, GNL3, GNMT, GNPDA1, GNPNAT1, GOLT1B, GORASP2, GOT1, GPAT3, GPATCH4, GPBAR1, GPD1L, GPR101, GPR132, GPR155, GPR171, GPR18, GPR3, GPR52, GPR68, GPR87, GPRIN1, GPRIN3, GPSM2, GRAMD4, GRAPL, GRB10, GRHL1, GRM2, GRPEL1, GRWD1, GSAP, GSDMB, GSPT1, GTF2H4, GTF2IRD2, GTF2IRD2B, GTF3C4, GTPBP4, GTSE1, GZMB, H3-3B, H3-5, HACD4, HAUS5, HCAR1, HCCS, HCN3, HDAC4, HDC, HEATR1, HECTD2, HEMK1, HERC1, HERC2, HGD, HIBCH, HIF1A, HILPDA, HIP1, HIVEP2, HIVEP3, HJURP, HK2, HKDC1, HLF, HMGA1, HMGB2, HMGCS1, HMMR, HNRNPAB, HOMER1, HOOK2, HOXB6, HPDL, HPS3, HRH1, HS1BP3, HSD11B2, HSD17B12, HSD17B13, HSH2D, HSP90AB1, HSPA13, HSPA4, HSPD1, HSPE1, HSPH1, HTR2B, HTT, HYAL2, ICAM1, ICAM4, ID1, IDH3A, IER3, IER5L, IFFO1, IFNAR2, IFNG, IFNGR2, IFRD2, IFT122, IFT172, IFT38, IGF2, IGF2R, IGLON5, IKBIP, IL10, IL11RA, IL13, IL15, IL16, IL17A, IL17F, IL1R1, IL1RAP, IL1RN, IL2, IL20RB, IL21, IL21R, IL22, IL23A, IL24, IL26, IL2RA, IL3, IL31, IL33R, IL36R, IL4, IL5, IL6R, IL6ST, IL7, IL9, ILF2, IMP3, IMP4, IMPDH2, INHBA, INMT, INPP1, INPP4A, INPP5D, INSM1, INTS5, INVS, IPO4, IPO7, IQCN, IQSEC1, IRAK1BP1, IRAK2, IRF3, IRF4, IRF8, IRS1, IRS4, IRX5, ISM1, ITGA2, ITGA6, ITGAL, ITGAV, ITPKC, ITPRIPL2, JADE3, JAKMIP1, JAKMIP2, JARID2, JMJD7, JMJD7-PLA2G4B, JOSD1, JPT2, KANTR, KATNAL1, KBTBD8, KCNA1, KCNA2, KCNA3, KCNAB2, KCND3, KCNJ11, KCNJ2, KCNK13, KCNK5, KCNK6, KCTD12, KCTD5, KDM5B, KDM6B, KHK, KIAA0319L, KIAA0513, KIAA0586, KIAA0825, KIAA1217, KIAA1328, KIF11, KIF18A, KIF1B, KIF20A, KIF21A, KIF21B, KIF23, KIF3C, KIFC3, KITLG, KIZ, KLF10, KLF2, KLF5, KLF6, KLHL11, KLHL22, KLHL3, KLHL31, KLLN, KLRG1, KMO, KMT2A, KMT5C, KPNA2, KPNA4, KRABD4, KRR1, KSR1, KTI12, KYAT1, LAMA2, LARP1B, LARP4, LASP1NB, LBH, LCAT, LCMT2, LCNL1, LDB1, LDHA, LDLRAP1, LENEP, LETM2, LGALS4, LGALSL, LHFPL2, LHFPL6, LIFR, LIMD2, LIMK2, LIN7A, LINGO4, LIPG, LIPT1, LLGL2, LMF1, LMTK3, LOXL1, LOXL2, LPAR6, LRCH4, LRFN1, LRIF1, LRIG1, LRIG3, LRP12, LRPPRC, LRRC20, LRRC37A2, LRRC37A3, LRRC37B, LRRC39, LRRC4, LRRC45, LRRC59, LRRC63, LRRC8B, LRRC8C, LRRFIP2, LTA, LTB4R, LTV1, LYAR, LYRM1, LYRM7, LYRM9, LYSMD2, LZTS1, MACIR, MAD2L1BP, MAFA, MAK16, MALSU1, MAMLD1, MAN1B1, MANBA, MAP1A, MAP2K3, MAP2K6, MAP3K12, MAP3K5, MAP3K8, MAP4K1, MAP4K2, MAP6D1, MAP7D1, MAPK14, MAPK6, MAPK7, MAPK8IP1, MAPKAPK2, MAPKBP1, MAPRE2, MARCHF9, MARS2, MAT2A, MB, MBD5, MBOAT7, MEAF6, MEAK7, MEGF6, MEGF9, MET, METAP2, METRNL, METTL1, METTL13, METTL15, METTL2A, METTL2B, MEX3D, MFAP1, MFSD2A, MGAT2, MGAT3, MIA, MID1IP1, MID2, MIEF1, MIGA2, MIMS1, MINDY1, MINK1, MIX23, MKNK1, MKNK2, MKS1, MMACHC, MMP25, MMS22L, MOCS3, MPHOSPH10, MPHOSPH9, MPLKIP, MPP1, MPPE1, MPZL3, MRM3, MRPL14, MRPL15, MRPL17, MRPL24, MRPL3, MRPL32, MRPL36, MRPL46, MRPL50, MRPS12, MRPS17, MRPS2, MRPS23, MRPS24, MRPS30, MRPS35, MRPS7, MRTFB, MRTO4, MSANTD1, MSANTD4, MSH5, MSMO1, MSTO1, MTA3, MTERF3, MTFR1L, MTHFD2, MTHFR, MTMR4, MTMR8, MTPAP, MTSS2, MUC20, MXD3, MXD4, MYBBP1A, MYBL1, MYC, MYCBPAP, MYO18A, MYO1C, MYO1F, MYO5C, MYOM1, MYPOP, NAA15, NAA20, NAA40, NAA80, NAB1, NAB2, NACC1, NACC2, NAIP, NAMPT, NANOS1, NAT10, NAT9, NBEAL1, NBEAL2, NCAPH, NCBP2, NCEH1, NCF4, NCKAP1, NCOA2, NCR3LG1, NCS1, NDFIP1, NDFIP2, NDUFAF4, NEBL, NEIL1, NEK2, NEMP2, NETO2, NEU3, NEURL1B, NEUROG2, NFATC1, NFE2L3, NFIL3, NFKB1, NFKBIA, NFKBID, NFKBIZ, NFYA, NFYB, NGDN, NHERF1, NHLRC4, NHP2, NHSL2, NICN1, NIFK, NINJ1, NIP7, NIPA1, NIPA2, NIPAL1, NIPAL4, NKAPD1, NKTR, NLE1, NLGN3, NLRC3, NLRC5, NLRP1, NLRP3, NLRP6, NME1, NME2, NMRAL1, NMRK1, NMT2, NMUR1, NNT, NOB1, NOC3L, NOCT, NOD1, NOL10, NOL11, NOL6, NOL7, NOLC1, NOM1, NOP10, NOP14, NOP16, NOP2, NOP56, NOP58, NOPCHAP1, NOS3, NPAS2, NPEPPS, NPHS1, NPM3, NPRL2, NPTX2, NR1D1, NR2C2AP, NR4A1, NR4A2, NR4A3, NRARP, NRP1, NSD1, NSUN2, NT5DC3, NTRK1, NUCLEOLIN, NUDT11, NUDT4, NUDT4B, NUF2, NUFIP1, NUMA1, NUMB, NUMBL, NUP35, NUP58, NXPE3, NXT1, OCEL1, ODAD4, ODC1, ODF2L, OGFOD1, OR2W3, ORAI3, OSBPL7, OSR2, OTUD1, OTUD4, OTUD6B, OTULIN, OTULINL, OVOL1, OXNAD1, OXSM, P2RX4, P2RX7, PAICS, PAK1IP1, PALB2, PALS2, PAN2, PAPLN, PAQR4, PAQR8, PARL, PARP10, PARP15, PARP8, PARPBP, PARS2, PCCA, PCNT, PCOLCE, PCSK7, PCYOX1, PDCD11, PDCD2L, PDE1B, PDGFA, PDGFRB, PDK3, PDLIM2, PDP1, PDP2, PDRG1, PDSS2, PDXP, PEA15, PEAK3, PECR, PELI1, PER1, PES1, PEX5, PFAS, PFDN2, PFKFB4, PFKP, PGAM1, PGAM4, PGAM5, PGBD5, PGPEP1, PHACTR4, PHB1, PHETA1, PHF12, PHF13, PHF20, PHF5A, PHF6, PHKB, PHLDA2, PHLDB1, PHLPP2, PI16, PIAS3, PIDD1, PIF1, PIGS, PIGT, PIGV, PIK3CD, PIK3IP1, PIK3R5, PIM3, PINX1, PIP4P2, PIP5K1B, PIP5KL1, PISD, PITPNM3, PKIA, PKM, PKP4, PLA2G6, PLAGL2, PLAU, PLCB2, PLCB3, PLCD1, PLCG1, PLCH2, PLD6, PLEK2, PLEKHA2, PLEKHA7, PLEKHD1, PLEKHG2, PLEKHG3, PLEKHJ1, PLK2, PLS3, PLXNB2, PMEPA1, PMM2, PMPCA, PNO1, PNPLA8, PNPT1, POFUT1, POLB, POLD2, POLI, POLN, POLR1A, POLR1B, POLR1C, POLR1F, POLR1G, POLR2D, POLR2K, POLR3C, POLR3G, POLR3H, POP1, POPDC2, POU2AF1, POU2F2, POU3F1, POU5F2, PPA1, PPAN, PPAN-P2RY11, PPARA, PPARG, PPAT, PPFIA4, PPFIBP2, PPIL1, PPM1B, PPOX, PPP1R12B, PPP1R15A, PPP1R16B, PPP1R2, PPP1R2B, PPP1R3C, PPP2CB, PPP2R3A, PPP2R5B, PPP4R2, PPRC1, PPTC7, PRAM1, PRC1, PRDM13, PRDM15, PRDX1, PRELID3B, PREX1, PRKCH, PRKD3, PRMT2, PRMT3, PRMT5, PRMT6, PRNP, PROB1, PRPF39, PRPF4, PRR11, PRR12, PRR29, PRR5, PRRG4, PRRX2, PRSS23, PSMA2, PSMB5, PSMD11, PSMD13, PSMD5, PSME3, PSRC1, PTCH2, PTGDR2, PTGS2, PTHLH, PTPN1, PTPN22, PTPN4, PTPN7, PTPRE, PTRH2, PUM3, PUS1, PUS3, PUS7, PWP2, PWWP3A, PYCR1, PYHIN1, PYROXD2, QPCT, QTRT2, R3HDM2, RAB11FIP1, RAB20, RAB21, RAB27A, RAB27B, RAB33A, RAB37, RAB3D, RAB40AL, RAB8B, RAD51B, RAD54B, RAD9A, RAI2, RALA, RALGAPA2, RALGPS1, RAN, RANBP1, RANBP9, RAP1B, RAP1GAP2, RAPH1, RAPSN, RARG, RASA3, RASD1, RASGRP2, RASSF1, RBBP8, RBFA, RBKS, RBL1, RBL2, RBM12, RBM44, RBMX, RBMXL1, RBPJ, RBSN, RCAN1, RCAN3, RCBTB1, RCC2, RCL1, RCN1, RCOR1, RCSD1, RDH10, RDH16, REC8, REL, REM2, RENBP, RESF1, REXO2, REXO4, RFK, RFLNB, RGCC, RGL2, RGS10, RGS14, RGS2, RGS20, RHOBTB2, RHOG, RHOV, RHPN1, RIBC2, RICTOR, RILP, RILPL2, RIOK2, RIPOR2, RLF, RLIG1, RNASEH1, RNF144A, RNF145, RNF151, RNF157, RNF166, RNF19A, RNF213, RNF214, RNF44, ROPN1L, RORC, RPA1, RPF2, RPH3AL, RPIA, RPL17, RPL36A, RPL7L1, RPP25, RPP38, RPP40, RPS10, RPS6KA3, RPS6KA5, RPUSD2, RPUSD4, RRAD, RRP1, RRP12, RRP15, RRP7A, RRP9, RRS1, RSL1D1, RSPH4A, RTCB, RTKN2, RTL5, RUMY1, RYBP, S100PBP, S100Z, SACK1G, SACS, SAMD3, SAMD4A, SAMHD1, SAPCD1, SAXO4, SBK1, SCAI, SCARB2, SCARF2, SCART1, SCHIP1, SCML4, SDAD1, SDC4, SEC14L2, SEC31B, SEC61B, SECISBP2L, SECTM1, SEH1L, SEL1L, SELENOT, SEMA3B, SEMA3G, SEMA4B, SEMA4F, SEMA4G, SEMA7A, SENP3, SENP7, SEPTIN1, SEPTIN5, SERAC1, SERBP1, SERPINB8, SERPINB9, SERPINE1, SERPINE2, SERPINF2, SERTAD1, SESN1, SETD6, SETMAR, SFMBT1, SFXN4, SGK1, SGMS2, SGPL1, SGPP2, SGSH, SGTB, SH2B3, SH2D1B, SH3BP1, SHB, SHC4, SHF, SHISA2, SHMT1, SHQ1, SIAH2, SIGLEC12, SIK1, SINHCAF, SIPA1, SIPA1L2, SIPA1L3, SIRAL1, SKAP1, SKOR1, SLA, SLAMF1, SLAMF6, SLC11A1, SLC12A4, SLC12A6, SLC12A7, SLC12A8, SLC16A1, SLC16A5, SLC19A2, SLC22A4, SLC25A12, SLC25A19, SLC25A2, SLC25A20, SLC25A32, SLC25A33, SLC25A35, SLC25A42, SLC25A45, SLC26A2, SLC26A4, SLC27A1, SLC27A2, SLC27A3, SLC29A1, SLC2A11, SLC30A3, SLC30A4, SLC35E2B, SLC35E4, SLC35F2, SLC35G2, SLC37A4, SLC38A12, SLC39A11, SLC39A14, SLC3A2, SLC41A2, SLC43A3, SLC46A3, SLC49A4, SLC4A5, SLC6A16, SLC7A1, SLC7A5, SLC8B1, SLC9A7, SLC9A9, SLC9B2, SLCO4A1, SLFN12L, SLFN13, SLFN5, SLIRP, SMC5, SMG8, SMIM15, SMIM18, SMN1, SMOX, SMPD3, SMS, SMYD3, SMYD4, SMYD5, SNAI1, SNAI3, SNAPC2, SNIP1, SNORC, SNRPA, SNRPD1, SNRPN, SNTB2, SNUPN, SNURF, SNX10, SNX2, SNX20, SNX33, SNX9, SOD1, SOX8, SPAG1, SPAG8, SPAG9, SPDEF, SPDYA, SPDYE18, SPHK1, SPICE1, SPIDR, SPINT1, SPON2, SPRED1, SPRY1, SPRY3, SPRY4, SPRYD4, SPTBN1, SRD5A1, SRFBP1, SRGN, SRM, SRPK1, SRPRB, SSC4D, SSH2, SSH3, SSTR2, ST3GAL3, ST8SIA4, ST8SIA6, STAC3, STARD4, STARD9, STAT5A, STK10, STK36, STK38L, STN1, STRADA, STRAP, STRIP2, STX11, STX16, SUFU, SULT1A3, SUN2, SURF6, SUSD2, SUSD6, SV2A, SYNCRIP, SYNE1, SYNE3, SYP, SYTL2, SYTL5, TACC3, TAF1A, TAF1D, TAF4B, TAFAZZIN, TAGAP, TAGLN3, TANGO2, TARS1, TAS2R13, TAS2R30, TAS2R50, TATDN3, TBC1D10C, TBC1D19, TBC1D2, TBC1D20, TBC1D24, TBC1D30, TBC1D32, TBC1D4, TBX21, TC2N, TCF19, TDG, TDP1, TEAD3, TECPR1, TEDC1, TENT5C, TESK1, TET2, TEX12, TEX261, TFAM, TFAP2E, TFAP4, TFB2M, TFPI2, TFR2, TFRC, TGFB2, TGFBR2, TGIF1, TGIF2, TGM5, TGS1, THBS1, THBS3, THEMIS2, THRA, TIAM2, TIGD5, TIMM10, TIMM13, TIMM17A, TIMM22, TIMM50, TIMM8A, TIMM8B, TIMM9, TINCR, TIPARP, TIPE3, TIRAP, TK2, TLCD1, TLCD3A, TLNRD1, TLR1, TLX2, TM2D3, TMA16, TMA7B, TMBIM1, TMC8, TMCO4, TMEM107, TMEM11, TMEM116, TMEM121B, TMEM135, TMEM143, TMEM154, TMEM169, TMEM177, TMEM185B, TMEM186, TMEM187, TMEM201, TMEM217, TMEM263, TMEM273, TMEM62, TMEM63A, TMEM64, TMEM70, TMEM88, TMEM94, TMPRSS13, TMPRSS5, TMTC1, TNC, TNF, TNFAIP1, TNFAIP8, TNFRSF12A, TNFRSF1A, TNFRSF21, TNFRSF8, TNFRSF9, TNFSF10, TNFSF11, TNFSF12, TNFSF13, TNFSF14, TNFSF8, TNFSF9, TNIP3, TNRC6B, TNRC6C, TNS1, TNS3, TNXB, TOM1L2, TOMM34, TOMM40, TOMM70, TOP1, TP53INP2, TPBGL, TPM1, TPRG1, TPX2, TRADD, TRAF3, TRAF3IP3, TRAF5, TRAM2, TRANK1, TRAPPC9, TREML2, TRERF1, TRIB1, TRIM14, TRIM17, TRIM25, TRIM3, TRIM46, TRIM5, TRIM6, TRIM62, TRIM66, TRIM69, TRIM73, TRIP10, TRMT1, TRMT10C, TRMT44, TRMT5, TRMT6, TRMT61A, TRPM2, TRUB2, TSC22D2, TSC22D3, TSEN54, TSFM, TSHZ3, TSLIG3A, TSLP, TSPAN15, TSPAN2, TSPAN32, TSR1, TTBK2, TTC12, TTC13, TTC21A, TTC22, TTC31, TTC33, TTC38, TTC39B, TTC4, TTLL1, TTLL3, TTYH2, TUBA1C, TUBB6, TUFT1, TUSC2, TWNK, TXLNA, TXLNG, TXNDC5, TXNL4B, UAP1, UAP1L1, UBA2, UBA5, UBA7, UBALD2, UBE2D1, UBE2E3, UBIAD1, UBR3, UBTD1, UCHL3, UCK2, UFM1, UFSP1, UMPS, UNC119, UNC13D, UNC5CL, UQCC4, UQCC5, URB1, URB2, USP12, USP28, USP30, USP49, UTP11, UTP14A, UTP15, UTP20, UTP25, UTP3, UTP4, UTP6, UVRAG, VASP, VDR, VEGFC, VGF, VILL, VPS26B, VPS8, VSIR, VSTM4, VWA1, VWA5B2, VXN, WARS1, WASHC2C, WBP4, WDR12, WDR27, WDR3, WDR36, WDR4, WDR43, WDR46, WDR5, WDR5B, WDR74, WDR75, WDR77, WDR89, WDSUB1, WSB2, XCL1, XCL2, XIRP1, XPC, YARS2, YES1, YLPM1, YPEL1, YPEL3, YRDC, YTHDF2, YWHAG, ZACN, ZBED2, ZBP1, ZBTB14, ZBTB21, ZBTB32, ZBTB37, ZBTB46, ZBTB47, ZBTB9, ZC2HC1B, ZC3H12C, ZC3H14, ZC4H2, ZDHHC14, ZDHHC16, ZDHHC9, ZEB2, ZFAND2B, ZFHX2, ZFP14, ZFP36, ZFP36L1, ZFP90, ZFYVE26, ZFYVE28, ZGRF1, ZHX3, ZIC2, ZMYM3, ZMYND15, ZMYND19, ZMYND8, ZNF107, ZNF121, ZNF132, ZNF138, ZNF140, ZNF146, ZNF165, ZNF202, ZNF217, ZNF254, ZNF263, ZNF276, ZNF33B, ZNF341, ZNF343, ZNF362, ZNF416, ZNF441, ZNF48, ZNF483, ZNF485, ZNF487, ZNF519, ZNF550, ZNF562, ZNF57, ZNF574, ZNF583, ZNF584, ZNF587B, ZNF593, ZNF622, ZNF652, ZNF66, ZNF696, ZNF697, ZNF710, ZNF718, ZNF749, ZNF770, ZNF771, ZNF775, ZNF778, ZNF786, ZNF791, ZNF792, ZNF827, ZNF830, ZNF831, ZNF85, ZNF862, ZNFX1, ZNHIT2, ZNHIT6, ZNRD2, ZPR1, ZSCAN30, ZSWIM6, ZYG11B
Column: 41598_2021_86612_MOESM15_ESM.xlsx-supplemental_table_2-ensemblId
Caption: To study the TCR-induced response of gsTcells, we opted for aCD3/aCD**2**  Supplementary Table 2

Paper: PMC8085175 (part 1 of 3)
